Gene lists read by software from the paper's tables and supplementary files (Rummagene). Names were converted to human gene symbols, whatever the organism studied; row order is not kept.

Genes (5): ALKBH5 G3BP1 GAPDH GPX4 SLC7A11
Column: ADVS-12-e07254-s001.docx-0-Gene

Paper: PMC12463097
